Gene lists read by software from the paper's tables and supplementary files (Rummagene). Names were converted to human gene symbols, whatever the organism studied; row order is not kept.

Genes (2428): AARS1 AASDHPPT ABCB7 ABCD3 ABCE1 ABCF1 ABCF2 ABHD11 ABHD12 ABHD14B ABI1 ABLIM1 ABLIM3 ABT1 ACAA2 ACAD11 ACADM ACADSB ACADVL ACAP2 ACAT1 ACAT2 ACIN1 ACLY ACO1 ACO2 ACOT7 ACOT9 ACSL3 ACSL5 ACTL6A ACTN1 ACTN4 ACTR1A ACTR2 ACTR3 ACTR5 ADAM10 ADAR ADD1 ADD3 ADH5 ADNP ADRM1 ADSL AFDN AFF4 AFG2A AFG2B AFG3L2 AGFG1 AGK AGO2 AGO3 AHCTF1 AHCY AHNAK AHSA1 AIFM1 AIMP1 AIMP2 AIP AK1 AK2 AK4 AKAP1 AKAP8L AKAP9 ALCAM ALDH18A1 ALDH1B1 ALDH2 ALDH6A1 ALDH9A1 ALDOA ALDOC ALKBH5 ALYREF AMOT AMOTL1 AMOTL2 ANAPC10 ANKRA2 ANKRD13A ANLN ANP32A ANP32E ANXA1 ANXA5 ANXA6 ANXA7 AP1G1 AP1M1 AP2A1 AP2A2 AP2B1 AP2M1 AP2S1 AP3B1 AP3D1 AP3M1 APEX1 API5 APMAP APOBEC3C APP APRT APTX AQR ARCN1 ARF4 ARF6 ARFGAP2 ARG1 ARGLU1 ARHGDIA ARHGDIB ARHGEF2 ARID1A ARID4B ARL14EP ARL6IP4 ARMC6 ARNT ARPC1B ARPC2 ARPC3 ARPC5 ARPC5L ASCC1 ASCC2 ASCC3 ASH2L ASNS ASNSD1 ASPH ASPM ATAD1 ATAD2 ATAD3A ATAD3B ATF1 ATF3 ATF7 ATF7IP ATIC ATP1A1 ATP1B1 ATP1B3 ATP2A2 ATP2B1 ATP5F1A ATP5F1B ATP5F1C ATP5IF1 ATP5MG ATP5MK ATP5PB ATP5PD ATP5PF ATP5PO ATP6V0A1 ATP6V0D1 ATP6V1A ATP6V1B2 ATR ATRX ATXN2 ATXN2L AURKA AURKB AXL BACC1 BAG2 BAG3 BAG5 BAIAP2 BANF1 BASP1 BAZ1A BAZ1B BAZ2A BBX BCAP31 BCAS2 BCCIP BCKDHA BCKDK BCLAF1 BDH1 BDH2 BID BIRC2 BLM BLVRB BMAL1 BMP7 BMS1 BOP1 BPTF BRCC3 BRD2 BRI3BP BRIX1 BSG BST2 BTF3 BUB3 BUD13 BUD23 BYSL C11orf98 C19orf53 C1QBP C1orf35 C5orf24 C6orf141 C9orf78 CA2 CACTIN CACYBP CAD CALCOCO2 CALR CALU CAND1 CANX CAP1 CAPG CAPN2 CAPNS1 CAPRIN1 CAPZA1 CAPZA2 CAPZB CARD19 CARHSP1 CASC3 CAST CAT CAV1 CAVIN1 CAVIN3 CBFB CBS CBX1 CBX3 CBX5 CC2D1A CCAR1 CCAR2 CCDC102A CCDC12 CCDC124 CCDC137 CCDC14 CCDC18 CCDC47 CCDC6 CCDC82 CCDC86 CCDC9 CCDC9B CCN1 CCNB1 CCNT1 CCT2 CCT3 CCT4 CCT5 CCT6A CCT7 CCT8 CD2AP CD44 CD59 CDC20 CDC25C CDC37 CDC40 CDC42 CDC42BPA CDC42BPB CDC42EP1 CDC45 CDC5L CDC73 CDCA5 CDCA8 CDK12 CDK2 CDK2AP1 CDK4 CDK5RAP2 CDV3 CDYL CEBPG CEBPZ CELF1 CENPB CENPE CENPF CENPV CEP131 CEP170 CEP55 CETN3 CFL1 CFL2 CGAS CGGBP1 CGN CHAF1A CHAF1B CHAMP1 CHCHD1 CHCHD3 CHCHD6 CHD1 CHD1L CHD2 CHD3 CHD4 CHD7 CHERP CHID1 CHLSN CHMP1A CHMP2A CHMP4B CHORDC1 CHP1 CHSY1 CHTOP CIAO1 CIC CIRBP CISD3 CIT CIZ1 CKAP2 CKAP4 CKAP5 CKB CLASP1 CLASP2 CLASRP CLIC1 CLIC4 CLINT1 CLK3 CLOCK CLPB CLPX CLTA CLTB CLTC CMAS CMC1 CMPK1 CMSS1 CMTR1 CNBP CNIH4 CNOT1 CNOT12 CNOT7 CNP COA1 COG7 COIL COL13A1 COL5A1 COLGALT1 COMT COPA COPB1 COPB2 COPE COPG1 COPS3 COPZ1 COQ8A CORO1A CORO1B CORO1C CORO2A CORO2B COX4I1 COX5A COX5B COX6A1 COX6C CPNE1 CPNE3 CPSF1 CPSF2 CPSF3 CPSF6 CPSF7 CPT1A CPT2 CPVL CREB1 CREB3L2 CRIP2 CRNKL1 CRTAP CRTC2 CS CSDE1 CSE1L CSNK2A2 CSPP1 CSRP1 CSTA CSTB CSTF1 CSTF3 CTBP1 CTBP2 CTNNA1 CTNNB1 CTNND1 CTPS1 CTR9 CTSA CTSD CTTN CUL1 CUL2 CUL3 CUX1 CWC25 CWC27 CYB5A CYB5B CYB5R3 CYC1 CYCS CYFIP1 CYLD CYP51A1 CYRIB DAP3 DAPK3 DARS1 DARS2 DAXX DAZAP1 DBI DBN1 DBT DCAF13 DCAF7 DCD DCP1A DCTN1 DCTN2 DCTPP1 DCXR DDB1 DDOST DDX1 DDX10 DDX17 DDX18 DDX19A DDX20 DDX21 DDX23 DDX24 DDX27 DDX31 DDX39B DDX41 DDX42 DDX46 DDX47 DDX5 DDX50 DDX52 DDX55 DDX56 DDX6 DECR1 DEK DHRS7B DHTKD1 DHX15 DHX16 DHX29 DHX30 DHX36 DHX57 DHX8 DHX9 DIABLO DIAPH3 DICER1 DIDO1 DIMT1 DIS3 DKC1 DLD DLG1 DLGAP5 DLST DMAP1 DMRTA1 DNAJA1 DNAJA2 DNAJA3 DNAJB1 DNAJB11 DNAJB12 DNAJB4 DNAJB6 DNAJB9 DNAJC1 DNAJC10 DNAJC11 DNAJC13 DNAJC16 DNAJC17 DNAJC19 DNAJC2 DNAJC3 DNAJC7 DNAJC8 DNAJC9 DNM1L DNM2 DNMBP DNMT1 DNPH1 DNTTIP1 DNTTIP2 DOCK7 DOCK9 DPEP2 DPM1 DPY30 DPYSL2 DR1 DRAP1 DRG1 DRG2 DSG1 DSG2 DSP DST DSTN DTX2 DTX3L DUSP11 DYNC1H1 DYNC1I1 DYNC1I2 DYNC1LI1 DYNC1LI2 DYNLL1 DYNLL2 EBF3 EBNA1BP2 ECHS1 ECT2 EDC3 EDC4 EDF1 EED EEF1A2 EEF1B2 EEF1D EEF1G EEF2 EEFSEC EFHD2 EFTUD2 EGFR EGLN1 EHD1 EHD2 EHMT1 EHMT2 EIF2A EIF2AK2 EIF2B3 EIF2S1 EIF2S2 EIF3A EIF3B EIF3D EIF3E EIF3F EIF3G EIF3H EIF3I EIF3K EIF3L EIF3M EIF4A1 EIF4A2 EIF4A3 EIF4B EIF4E EIF4ENIF1 EIF4G1 EIF4G2 EIF4G3 EIF4H EIF5 EIF5B EIF6 ELAC2 ELAVL1 ELF2 ELOA ELOC ELP1 EMC1 EMC7 EMD EMG1 EML4 ENAH ENO1 EPB41L2 EPB41L3 EPB41L5 EPHA2 EPHX1 EPPK1 EPRS1 ERBIN ERC1 ERCC3 ERF ERH ERLEC1 ERLIN1 ERLIN2 ERP29 ESD ESF1 ESR1 ESRP1 ESRRA ESYT1 ESYT2 ETF1 ETFA ETFB ETS1 ETV6 EVPL EWSR1 EXOC7 EXOSC1 EXOSC10 EXOSC2 EXOSC3 EXOSC4 EXOSC5 EXOSC7 EXOSC8 EZR FABP5 FADS2 FAF2 FAHD1 FAM111A FAM111B FAM120A FAM120C FAM162A FAM50A FAM91A1 FARS2 FARSA FASN FASTKD5 FAT1 FAU FBL FBP1 FBXW2 FDXR FEN1 FERMT3 FH FHL1 FHOD1 FIP1L1 FKBP11 FKBP2 FKBP3 FKBP4 FKBP8 FLII FLNA FLNB FLNC FLOT1 FLOT2 FMR1 FN1 FNDC3B FOSL1 FOSL2 FOXC1 FOXK1 FOXK2 FOXP4 FRMD6 FSCN1 FTSJ3 FUBP1 FUBP3 FUS FUT8 FXR1 FXR2 G3BP1 G3BP2 G6PD GADD45GIP1 GAK GALC GALK1 GANAB GAPDH GAPVD1 GAR1 GART GATA3 GATAD2A GATAD2B GATD3 GBE1 GCDH GCLM GCN1 GDI2 GEMIN4 GEMIN5 GET3 GFM1 GFPT1 GFPT2 GFRA1 GIGYF2 GIPC1 GLA GLI2 GLI3 GLO1 GLRX3 GLYR1 GMDS GMPS GNAI2 GNAI3 GNB1 GNE GNG12 GNL2 GNL3 GNL3L GOLGA2 GOLGB1 GOLIM4 GOT2 GPATCH1 GPATCH8 GPC4 GPI GPKOW GPRASP2 GRB2 GRN GRPEL1 GRSF1 GRWD1 GSN GSTK1 GTF2E2 GTF2F2 GTF2H3 GTF2H4 GTF2I GTF3C1 GTF3C4 GTF3C5 GTPBP1 GTPBP4 GTPBP6 GUK1 GYS1 H1-0 H1-10 H1-2 H1-3 H1-4 H1-5 H2AC21 H2AX H2BC15 H3-7 H3C1 H3C15 H4C1 HACD2 HACD3 HACL2 HADH HADHA HADHB HAX1 HBS1L HCFC1 HDAC1 HDAC2 HDGF HDGFL2 HDHD5 HDLBP HEATR1 HECA HELLS HELZ HELZ2 HERC5 HIBADH HIC2 HIF1A HINT1 HIRIP3 HIVEP2 HK1 HK2 HLA-A HLA-B HLTF HM13 HMCES HMG20A HMGA1 HMGA2 HMGB2 HMGB3 HMGN1 HMGN2 HMGN4 HMGN5 HMMR HNRNPA0 HNRNPA2B1 HNRNPA3 HNRNPAB HNRNPC HNRNPD HNRNPDL HNRNPF HNRNPH1 HNRNPH2 HNRNPH3 HNRNPK HNRNPL HNRNPM HNRNPR HNRNPU HNRNPUL1 HOXA10 HOXA5 HOXB6 HOXD13 HP1BP3 HPRT1 HS2ST1 HSD17B10 HSD17B11 HSD17B12 HSD17B4 HSDL2 HSF2 HSP90AA1 HSP90AB1 HSP90B1 HSPA14 HSPA4 HSPA4L HSPA5 HSPA6 HSPA8 HSPA9 HSPB1 HSPD1 HSPE1 HSPH1 HTRA2 HUWE1 HYOU1 HYPK IARS1 IARS2 IDH2 IDH3B IDH3G IFI16 IGF2BP1 IGF2BP2 IGF2BP3 IGF2R IGFBP7 IGHMBP2 IGLL5 IK IKBIP IKBKG ILF2 ILF3 ILK ILKAP IMMT IMP4 IMPDH1 IMPDH2 INA INCENP INF2 INPP5K IPO5 IPO7 IPO9 IQGAP1 IQGAP3 IRS1 IRS4 ISG15 ISOC2 ISY1 ITCH ITGB1 ITPR3 ITPRID2 IVD JAK1 JPT1 JUN JUNB JUND JUP KANK2 KARS1 KAT7 KDM1A KDM6A KEAP1 KGD4 KHDRBS1 KHDRBS3 KHSRP KIAA1217 KIF11 KIF14 KIF18A KIF20A KIF22 KIF23 KIF2A KIF2C KIF5B KIFC1 KIN KLF16 KLF5 KMT2A KMT2C KMT2D KPNA1 KPNA2 KPNB1 KPRP KRAS KRI1 KRR1 KRT18 KRT19 KTN1 LACTB LAMB3 LAMC2 LAMP1 LAMTOR1 LAMTOR3 LAMTOR5 LAP3 LARP1 LARP4 LARP4B LARP7 LARS1 LAS1L LASP1 LBR LCOR LCP1 LDHA LDHB LEF1 LEMD2 LEMD3 LETM1 LGALS1 LGALS3 LGALS3BP LGALS8 LGMN LIG3 LIMA1 LIMCH1 LIN7C LLGL2 LMAN1 LMAN2 LMNA LMNB1 LMNB2 LMO7 LONP1 LOXL2 LRCH3 LRPAP1 LRPPRC LRRC47 LRRC59 LRRFIP2 LRWD1 LSG1 LSM12 LSM14A LSM5 LSR LTA4H LTV1 LUC7L LUC7L3 LUZP1 LYAR LYRM4 LYRM7 LZTS2 MACF1 MACO1 MACROD1 MACROH2A1 MACROH2A2 MAGED1 MAGED2 MAGT1 MAK16 MAN2B1 MANF MAP1A MAP1B MAP1S MAP4 MAP4K4 MAP7 MAP7D1 MAP7D3 MAPK1 MAPRE1 MARK2 MARK3 MAT2A MATR3 MAX MAZ MBD2 MBD3 MBNL1 MCAT MCCC2 MCM2 MCM3 MCM4 MCM5 MCM6 MCM7 MCRIP1 MCRIP2 MCU MCUB MDC1 MDH2 MDN1 ME2 MEAF6 MECP2 MED1 MED14 MEF2D MELK MEPCE METAP1 METAP2 METTL26 MFAP1 MFGE8 MGA MGAT2 MGST1 MGST3 MIB1 MICAL2 MICALL2 MICU1 MICU2 MIDEAS MIF MINK1 MITD1 MKI67 MKRN2 MLF2 MLLT3 MLXIP MMP14 MNT MOGS MORC2 MORF4L1 MOV10 MPC2 MPDZ MPG MPHOSPH10 MPHOSPH8 MPP4 MPRIP MRE11 MRI1 MRM3 MRPL1 MRPL11 MRPL13 MRPL14 MRPL15 MRPL16 MRPL17 MRPL22 MRPL24 MRPL27 MRPL28 MRPL3 MRPL33 MRPL38 MRPL39 MRPL4 MRPL40 MRPL45 MRPL46 MRPL47 MRPL48 MRPL50 MRPL55 MRPL9 MRPS11 MRPS12 MRPS14 MRPS15 MRPS16 MRPS18B MRPS2 MRPS22 MRPS24 MRPS25 MRPS26 MRPS27 MRPS31 MRPS34 MRPS35 MRPS5 MRPS6 MRPS7 MRPS9 MRTO4 MSH2 MSH3 MSH6 MSN MTA1 MTA2 MTCH2 MTDH MTFR1L MTHFD1 MTHFD1L MTHFD2 MTNAP1 MTPAP MTREX MTX1 MTX2 MVP MYBBP1A MYCBP2 MYEF2 MYH10 MYH14 MYH9 MYL6 MYL6B MYL9 MYO18A MYO1B MYO1C MYO1D MYO5A MYO5B MYO5C MYO6 MYO9B MYOF N4BP3 NAA10 NAA50 NAB1 NACA NACC1 NACC2 NAE1 NAF1 NAMPT NANS NAP1L1 NAP1L4 NARS1 NASP NAT10 NAV3 NBN NCAPD2 NCAPD3 NCAPG NCAPH NCBP1 NCBP2 NCBP2AS2 NCKAP1 NCLN NCOA5 NCOA6 NCOR1 NDUFA10 NDUFA13 NDUFA5 NDUFA6 NDUFA7 NDUFA8 NDUFA9 NDUFAF6 NDUFB10 NDUFB4 NDUFB5 NDUFC2 NDUFS1 NDUFS2 NDUFS3 NDUFS6 NEDD4L NEFL NEFM NEK6 NEK9 NELFE NEMF NF2 NFAT5 NFATC1 NFATC2 NFIA NFIB NFIC NFIX NFX1 NFXL1 NFYA NFYB NFYC NHERF1 NHERF2 NHP2 NHSL3 NIBAN2 NIFK NIP7 NIPSNAP1 NIPSNAP2 NKRF NKTR NKX2-4 NKX2-5 NMD3 NME4 NME7 NMNAT1 NMT1 NNT NOB1 NOC4L NOL10 NOL11 NOL12 NOL6 NOL7 NOL8 NOL9 NOLC1 NOM1 NONO NOP10 NOP14 NOP16 NOP2 NOP53 NOP56 NOP58 NOSIP NPEPPS NPLOC4 NPM1 NPM3 NQO1 NSA2 NSD2 NSDHL NSMCE3 NSMCE4A NSUN2 NSUN4 NSUN5 NT5DC1 NT5DC2 NT5E NTPCR NUCB1 NUCKS1 NUCLEOLIN NUDC NUDT16L1 NUDT21 NUFIP2 NUMA1 NUMB NUP153 NUP205 NUP214 NUP50 NUP85 NUP93 NUP98 NVL NXF1 OASL OAT OCIAD2 ODR4 OGDH OGFR OGT OLA1 OPA1 ORC2 ORC3 OS9 OSBPL8 OTUB1 OTUD4 OXA1L P3H1 P4HA1 P4HA2 P4HB PA2G4 PABPC4 PABPN1 PACSIN2 PACSIN3 PAF1 PAFAH1B1 PAICS PAK4 PALM2AKAP2 PALS1 PAN3 PARD3 PARK7 PARP1 PARP12 PARP2 PARP9 PATJ PATL1 PAWR PAXBP1 PAXIP1 PBX1 PBX2 PBX3 PCBP1 PCID2 PCK2 PCM1 PCMT1 PCNA PCNP PCNT PDAP1 PDCD11 PDCD5 PDCD6 PDCD6IP PDE8A PDHA1 PDHB PDIA3 PDIA4 PDIA5 PDIA6 PDK3 PDLIM1 PDLIM5 PDLIM7 PDS5A PDS5B PDXK PDZD11 PECR PEG10 PELO PELP1 PES1 PEX11B PFAS PFDN2 PFKL PFKM PFKP PFN1 PFN2 PGAM1 PGAM5 PGD PGK1 PGM3 PGRMC1 PHB1 PHB2 PHF14 PHF3 PHF5A PHF6 PHGDH PHIP PHLDB1 PHLDB2 PIBF1 PICALM PIK3C2A PIN1 PIN4 PINX1 PISD PITPNB PKM PKNOX2 PKP2 PKP3 PKP4 PLEC PLEKHA5 PLEKHA7 PLIN3 PLK1 PLOD1 PLOD3 PLRG1 PLS3 PML PMPCA PMPCB PNKP PNN PNP PNPLA6 PNPT1 POFUT1 POGLUT2 POGZ POLA2 POLB POLDIP2 POLDIP3 POLE POLR1A POLR1C POLR1E POLR1G POLR2A POLR2B POLR2G POLR2H POLR2L POLR3A POLRMT POMGNT2 POP1 POP4 POR POU2F2 POU3F2 PPA1 PPA2 PPFIBP1 PPHLN1 PPIA PPIB PPIE PPIF PPIG PPIH PPIL1 PPIL3 PPIL4 PPL PPM1F PPM1G PPP1CA PPP1CB PPP1R10 PPP1R12A PPP1R12C PPP1R13L PPP1R14B PPP1R9B PPP2R1A PPP2R5D PPP6C PPT1 PQBP1 PRC1 PRDM16 PRDX1 PRDX2 PRDX3 PRDX4 PRDX5 PRDX6 PREB PREX1 PRICKLE2 PRKAA1 PRKAR1A PRKAR2A PRKCI PRKCSH PRKDC PRKRA PRMT1 PRP4K PRPF19 PRPF3 PRPF31 PRPF38A PRPF38B PRPF4 PRPF40A PRPF6 PRPF8 PRPS1 PRPS2 PRPSAP2 PRRC2A PRRC2B PRRC2C PSAT1 PSIP1 PSMA1 PSMA3 PSMA4 PSMB1 PSMC1 PSMC2 PSMC3 PSMC4 PSMC5 PSMC6 PSMD1 PSMD11 PSMD12 PSMD13 PSMD14 PSMD2 PSMD3 PSMD4 PSMD6 PSMD7 PSMD8 PSMD9 PSME1 PSME2 PSMF1 PSMG2 PSPC1 PTBP1 PTBP3 PTCD3 PTDSS1 PTDSS2 PTGES3 PTK2 PTMA PTPN1 PTPN14 PTPRK PTRH1 PTRH2 PUF60 PUM1 PURA PURB PUSL1 PWP1 PWP2 PYCARD PYCR1 PYCR2 PYCR3 PYGB PYGL PYM1 QKI QPCTL RAB10 RAB11FIP5 RAB14 RAB18 RAB1B RAB21 RAB32 RAB35 RAB7A RAC2 RACGAP1 RACK1 RAD21 RAD23B RAD50 RADX RAE1 RAI14 RALY RAN RANBP1 RANBP2 RANGAP1 RARS1 RAVER1 RB1 RBBP4 RBBP5 RBBP6 RBBP7 RBCK1 RBIS RBM10 RBM12 RBM12B RBM14 RBM15 RBM17 RBM22 RBM25 RBM27 RBM28 RBM3 RBM33 RBM34 RBM39 RBM42 RBM6 RBM8A RBMS2 RBMX RBMXL1 RBPJ RCC1 RCC2 RCL1 RCN1 RCN2 RDX RECQL REEP3 REEP4 REEP5 RER1 RFC1 RFC2 RFC3 RFC4 RFC5 RFTN1 RFX1 RFX5 RFX7 RHOG RICTOR RIF1 RING1 RIOX1 RIOX2 RMDN1 RNF2 RNF20 RNF31 RNGTT RNH1 RNMT RNPC3 RNPS1 RO60 RP9 RPA1 RPA2 RPA3 RPF1 RPF2 RPL10 RPL10A RPL11 RPL12 RPL13 RPL14 RPL15 RPL18 RPL18A RPL19 RPL21 RPL22 RPL22L1 RPL23 RPL23A RPL24 RPL26 RPL26L1 RPL27 RPL27A RPL28 RPL29 RPL3 RPL30 RPL31 RPL32 RPL34 RPL35 RPL35A RPL36 RPL37A RPL38 RPL4 RPL5 RPL6 RPL7 RPL7A RPL7L1 RPL8 RPL9 RPLP1 RPLP2 RPN1 RPN2 RPP25 RPP30 RPP40 RPRD1B RPS11 RPS12 RPS13 RPS14 RPS15 RPS15A RPS18 RPS19 RPS2 RPS20 RPS21 RPS23 RPS24 RPS25 RPS27 RPS27L RPS28 RPS29 RPS3 RPS3A RPS4X RPS5 RPS6 RPS6KA4 RPS6KB1 RPS7 RPS8 RPS9 RRBP1 RREB1 RRM1 RRP12 RRP15 RRP1B RRP7A RRP9 RRS1 RSBN1L RSF1 RSL1D1 RSRC1 RSRC2 RTCA RTCB RTF1 RTN4 RTRAF RUNX1 RUNX2 RUVBL1 RUVBL2 S100A10 S100A11 S100A16 S100A6 SACK1B SACK1D SACK1H SAE1 SAFB SAFB2 SAMD9 SAMHD1 SAMM50 SAP130 SAP18 SARNP SART1 SART3 SATB1 SATB2 SAV1 SBDS SCAF1 SCAF4 SCAMP2 SCAMP3 SCAP SCFD1 SCML1 SCO1 SCO2 SCP2 SCRIB SDCBP SDF2 SDF4 SDHA SEC11A SEC13 SEC16A SEC22B SEC23A SEC23B SEC24B SEC24C SEC61A1 SEC61B SEC63 SEH1L SEL1L SEMA3C SERBP1 SERPINH1 SET SETD2 SETDB1 SF1 SF3A1 SF3A2 SF3A3 SF3B1 SF3B2 SF3B3 SF3B5 SF3B6 SFN SFPQ SFSWAP SFXN1 SFXN2 SFXN3 SFXN4 SGPL1 SHARPIN SHCBP1 SHKBP1 SHMT2 SHROOM3 SIN3A SIN3B SIPA1L1 SIPA1L3 SIRT6 SKI SKIC8 SKP1 SLAIN2 SLBP SLC12A2 SLC16A1 SLC25A1 SLC25A11 SLC25A22 SLC25A24 SLC25A29 SLC25A3 SLC25A4 SLC25A5 SLC25A6 SLC2A1 SLC39A6 SLC39A7 SLC3A2 SLC7A5 SLFN5 SLIRP SLIT2 SLTM SMARCA1 SMARCA4 SMARCA5 SMARCAL1 SMARCC1 SMARCC2 SMARCD2 SMARCE1 SMC1A SMC2 SMC3 SMC4 SMC5 SMC6 SMCHD1 SMG6 SMIM14 SMTN SMU1 SMURF2 SND1 SNIP1 SNRNP200 SNRNP40 SNRNP70 SNRPA SNRPA1 SNRPB2 SNRPC SNRPD1 SNRPD2 SNRPD3 SNRPE SNRPF SNU13 SNW1 SNX2 SNX27 SNX3 SNX6 SON SORD SP3 SPAG9 SPANXB1 SPATA2 SPATS2L SPCS2 SPDL1 SPECC1 SPEN SPIN1 SPOUT1 SPTAN1 SPTBN1 SPTBN5 SPTLC1 SQOR SQSTM1 SRBD1 SRCIN1 SREBF1 SREBF2 SRFBP1 SRGAP1 SRGAP2 SRP14 SRP54 SRP68 SRP72 SRP9 SRPK1 SRPRA SRPRB SRRM1 SRRM2 SRRT SRSF1 SRSF10 SRSF11 SRSF2 SRSF3 SRSF4 SRSF5 SRSF6 SRSF7 SRSF8 SRSF9 SSB SSBP1 SSR4 SSRP1 ST18 ST7 STAG2 STAT1 STAU1 STAU2 STIP1 STK4 STMN1 STMN2 STOML2 STRAP STRBP STT3B STUB1 STX12 STX4 SUB1 SUCLG1 SUDS3 SUFU SUGP2 SUGT1 SUMO2 SUN1 SUN2 SUPT16H SUPT5H SUPT6H SURF4 SURF6 SUZ12 SVIL SYF2 SYNCRIP SYNE1 SYNE2 SYNE3 SYNJ2 SYNM SYVN1 SZRD1 TACO1 TAF10 TAF12 TAF15 TAF2 TAF4 TAF5 TAF6 TAF7 TAF8 TAGLN2 TALDO1 TANC2 TAOK1 TAOK2 TAOK3 TARDBP TARS1 TASOR TAX1BP1 TBC1D10B TBCA TBL2 TBL3 TBX2 TBX3 TCERG1 TCF12 TCF20 TCF25 TCF3 TCIRG1 TCOF1 TCP1 TDRD3 TEAD3 TEAD4 TECR TELO2 TERF2IP TFAM TFAP4 TFB1M TFB2M TFCP2 TFE3 TFEB TFG TFIP11 TFRC TGFBI TGM2 THEM6 THOC1 THOC2 THOC3 THOC5 THRAP3 THYN1 TIA1 TIAL1 TIAM1 TIMM10 TIMM13 TIMM21 TIMM29 TIMM44 TIMM50 TIMMDC1 TIPRL TJP1 TJP2 TJP3 TKT TLN1 TM9SF1 TM9SF2 TMA16 TMCC1 TMCC3 TMCO1 TMED10 TMED2 TMED4 TMED9 TMEM109 TMEM11 TMEM165 TMEM205 TMEM33 TMEM41B TMEM43 TMEM97 TMOD2 TMOD3 TMPO TMSB4X TMTC3 TMX1 TMX3 TNC TNFRSF11A TNIP1 TNIP2 TNRC6A TOE1 TOM1L2 TOMM70 TOP1 TOP2A TOP2B TOP3A TOP3B TOPBP1 TOR1AIP1 TOR4A TP53 TPI1 TPM1 TPM3 TPM4 TPP1 TPR TPX2 TRA2A TRA2B TRAF2 TRAF3 TRAM1 TRAP1 TREX1 TRIM21 TRIM24 TRIM25 TRIM26 TRIM27 TRIM28 TRIM3 TRIM33 TRIM56 TRIO TRIOBP TRIP12 TRIP13 TRIP4 TRIP6 TRIR TRMT10C TRMT112 TRMT1L TRMT61A TRPS1 TSFM TSLIG2 TSLIG3A TSLIG3B TSPYL1 TSPYL5 TSR1 TST TTC13 TTC17 TTF2 TTLL12 TTN TUBA1C TUBA4A TUBB TUBB2A TUBB2B TUBB3 TUBB4A TUBB4B TUBB6 TUFM TWF1 TWF2 TWNK TXLNA TXN TXNDC5 TYMS U2AF1 U2AF2 U2SURP UACA UBA1 UBA2 UBAP2 UBAP2L UBE2I UBE2K UBE2M UBE2O UBE2S UBE2V2 UBP1 UBR4 UBTF UCHL1 UCK2 UFL1 UGDH UGGT1 UGP2 UHRF1 UNC45A UPF1 UPF2 UPF3B UQCRB UQCRC1 UQCRC2 UQCRH UQCRQ USF1 USF2 USO1 USP10 USP16 USP39 USP7 UTP11 UTP14A UTP15 UTP18 UTP20 UTP3 UTP4 UTP6 UTRN VAPA VAPB VARS1 VASP VAT1 VCL VCP VDAC1 VDAC2 VDAC3 VIM VIRMA VPS29 VPS4A VPS4B VRK1 VRK2 VTA1 VTI1B WARS1 WBP11 WDCP WDR1 WDR11 WDR12 WDR18 WDR26 WDR3 WDR33 WDR36 WDR43 WDR46 WDR48 WDR5 WDR55 WDR6 WDR74 WDR75 WDR77 WDR82 WIZ WRN WRNIP1 WTAP WWP2 WWTR1 XAB2 XPC XPO1 XPO5 XRCC1 XRCC5 XRCC6 XRN1 XRN2 XXYLT1 YAP1 YARS1 YARS2 YBEY YBX1 YBX2 YBX3 YLPM1 YME1L1 YTHDC1 YTHDC2 YTHDF1 YTHDF2 YTHDF3 YWHAB YWHAE YWHAG YWHAH YWHAQ YWHAZ YY1 YY2 ZBTB10 ZBTB2 ZC2HC1A ZC3H11A ZC3H14 ZC3H15 ZC3H18 ZC3H4 ZC3H7A ZC3H7B ZC3H8 ZC3HAV1 ZCCHC17 ZCCHC3 ZEB2 ZFP36L1 ZFR ZGPAT ZKSCAN1 ZMPSTE24 ZMYM3 ZMYM4 ZMYND11 ZNF148 ZNF185 ZNF207 ZNF280C ZNF281 ZNF318 ZNF326 ZNF384 ZNF451 ZNF593 ZNF598 ZNF622 ZNF638 ZYX
Column: mmc4.xlsx-Supp_Table_for_proteomics-Gene_names

Paper: PMC9475314
